Source: Rummagene, which extracts columns of genes from supplementary tables. Genes are given as human symbols even where the study used another organism, and not in the table's order.

Genes (6): CD44, GAPDH, LPL, NT5E, SPP1, TFRC
Column: BMRI2014-786234.pdf-2-Gene

Paper: PMC4052519
